Paper: PMC9024728
Gene lists read by software from the paper's tables and supplementary files (Rummagene). Names were converted to human gene symbols, whatever the organism studied; row order is not kept.

Column: membranes-12-00372.nxml--Water_Type
Caption: **Table 10**  Scores on three components in PARAFAC model for raw feed water (WW) and pretreated waterWW(no pretreatment)CFMFUFNFAFMGAC
Genes (5): ABCC11, AFM, CFTR, GLS, NFASC
